Paper: PMC10015110
Source: Rummagene, which extracts columns of genes from supplementary tables. Genes are given as human symbols even where the study used another organism, and not in the table's order.

Column: jin-2023-0015-0001-528607.nxml--Unnamed_0
Caption: haplotype HLA-A25, B18, DRw2 that is linked to the 28-base pair deletion in C2 (**Table 5**)  HLA typingHLA-AHLA-BHLA-CDRB1DRB5DQB1DQA1DPB1DPA1
Genes (6): HLA-A, HLA-B, HLA-C, HLA-DPA1, HLA-DPB1, HLA-DRB5
